Paper: PMC6641127
Gene lists read by software from the paper's tables and supplementary files (Rummagene). Names were converted to human gene symbols, whatever the organism studied; row order is not kept.

Column: ao7b00308.nxml--sample
Caption: and the pitch to increase the surface areas of the porous carbons by introducing microporosity.35−37**Table 1**  Influence of the Activating Agent on Textural Properties of the Porous CarbonsC1C2C3C4C5C6C7C8CN
Genes (6): C3, C7, C5, C4A, C2, C6
